Source: Rummagene, which extracts columns of genes from supplementary tables. Genes are given as human symbols even where the study used another organism, and not in the table's order.

Genes (5): RPS15 RPS16 RPS23 RPS24 RPS27
Column: RA-014-D4RA04535A-s001.pdf-45-Unnamed_0

Genes (5): RPS15 RPS18 RPS19 RPS24 RPS26
Column: RA-014-D4RA04535A-s001.pdf-54-Spin_State

Paper: PMC11519842
